Source: Rummagene, which extracts columns of genes from supplementary tables. Genes are given as human symbols even where the study used another organism, and not in the table's order.

Genes (7): AQP10, AQP12B, AQP2, AQP4, AQP6, AQP7, AQP8
Column: fonc-12-988119.nxml--Gene
Caption: in number, the identification of AQP inhibitors for therapeutic applications has been extremely challenging. **Table 3**  Aquaporin Inhibitors. List of available AQP inhibitors and the AQPs they inhibitAQP1AQP2AQP3AQP4AQP5AQP7AQP8AQP9AQP10AQP11

Genes (10): AQP1, AQP10, AQP11, AQP2, AQP3, AQP4, AQP5, AQP7, AQP8, AQP9
Column: fonc-12-988119.nxml--AQP

Paper: PMC9532844
